Paper: PMC9556333
Gene lists read by software from the paper's tables and supplementary files (Rummagene). Names were converted to human gene symbols, whatever the organism studied; row order is not kept.

Column: 41591_2022_1976_MOESM2_ESM.xlsx-S2-Unnamed_0
Caption: Supplementary Table 1: Clinical and genetic dataset of mCRCBRAF-V600E from the discovery and validation cohorts. Supplementary Table 2: Comparison of mutation frequencies of cancer-related genes from the discovery cohort and patients with mCRCBRAF-V600E from the TCGA PanCancer Atlas
Genes (20): APC, ARID1A, BCL9, BCL9L, BRCA2, CTNNB1, ERBB2, FBXW7, GNAS, KRAS, PIK3CA, PTEN, RNF43, SMAD3, SMAD4, SMARCA4, SOX9, TCF7L2, TP53, ZNRF3
